Source: Rummagene, which extracts columns of genes from supplementary tables. Genes are given as human symbols even where the study used another organism, and not in the table's order.

Genes (6): MAF UGT2B17 POU4F1 TAF4 HLA-DRB1 SORD
Column: mmc1.pdf-25-Unnamed_0

Paper: PMC13562406
